Paper: PMC10835499
Gene lists read by software from the paper's tables and supplementary files (Rummagene). Names were converted to human gene symbols, whatever the organism studied; row order is not kept.

Column: WJD-15-15.nxml-Table_1-Genes_affected
Genes (14): BLK, PDX1, GCK, APPL1, HNF1A, HNF1B, KLF11, PAX4, CEL, KCNJ11, HNF4A, INS, ABCC8, NEUROD1
